Paper: PMC4580625 (part 15 of 22)
Source: Rummagene, which extracts columns of genes from supplementary tables. Genes are given as human symbols even where the study used another organism, and not in the table's order.

Column: pone.0138726.s006.xlsx-random_modules-rand_79
Genes (73): VPS28 PSMD12 RAP1B DAPK3 LRRC43 TFPT CNOT3 TTYH3 OR4F17 CORO6 ALG13 ATP5F1D JAG2 PLPP2 CD177 KRT14 RTN4RL1 POLE4 ATOX1 NKPD1 MAP3K3 SPATA6L GSTM5 CBARP DRC7 FCHO2 ZNF740 COG5 SCGB2A1 OR10C1 RAB27A LGALS7B TMEM245 PI4K2B AGPAT1 TNFSF13 C20orf202 CFAP100 CAMK1 NCR1 ZNF91 CEACAM4 USP54 HLA-DRB1 MAST2 HS3ST6 DDR1 FREY1 OR13C3 RAD51AP2 UGT1A7 HSPA1B C6orf47 ACAT1 USP33 CCL28 EIF5AL1 TRIM58 CT45A6 PTF1A USO1 SLC35E4 CCIN PARVG PLA2G4E RAB41 OR52N5 PHGDH ELN FIS1 RNASE11 FOXE1 CSKMT

Column: pone.0138726.s006.xlsx-random_modules-rand_80
Genes (70): SAP18 DOK4 TMEM255A ACSM1 OR5T2 TIPIN CEND1 RNGTT SLC24A2 PI15 MANSC1 EVL TCP11L1 PTPN11 BNIP3L SNX33 SMG8 RALY NUGGC NEU1 COL8A2 PM20D2 RPL36A FAM24B PTH2 TMEM126A RFFL MDN1 PUM1 BCL2L12 RASGRP1 OR2A1 TSPAN7 MRPL55 MYL5 DNAL1 FOXD4L6 WDR55 GZMK TRPM8 COL22A1 TTBK1 ADHFE1 RARB LYSMD2 LTF ELOVL7 CALCRL EPX RAD51 CCDC181 CALHM4 ZNF827 NCSTN ZNF157 SIX4 ZSCAN18 ACSM3 OR1D2 YIF1A PCED1A OR2L13 PBX1 BAG2 FRMD7 LILRA2 OR5T1 GAGE13 HLA-B OR6C65

Column: pone.0138726.s006.xlsx-random_modules-rand_81
Genes (63): TTC21A ALDH1A2 FAIM NEUROD6 TAGLN3 S100A7 SBNO1 TMEM164 DNAJC11 CCDC33 GDF10 RGS14 GNPDA2 SPINK13 SYDE2 METTL27 SEMA4F SNRPB FIRRM PDE4B EFNB1 CLIP4 SSX1 PPIL2 TNS4 LY6G5C TMEFF1 KNOP1 PRAP1 CFAP44 TIPE3 DDR1 RYR2 ALYREF PRRC2A SLC26A3 GSTT1 RFC1 MTURN ME2 SPATA45 SPSB3 INCENP C15orf62 MPDZ TRPM8 MYMK TSBP1 RHOT1 ZBTB12 KCNK1 GP6 MEF2D MDGA2 WIPF2 SURF1 RGPD2 PI16 ACP3 HOOK1 PF4V1 RPS9 SMIM5

Column: pone.0138726.s006.xlsx-random_modules-rand_82
Genes (71): RIC8B MOGAT2 CDCP1 TP73 H2AC7 HDGFL1 DSCC1 TNFSF14 GAS2L2 P2RY6 NDUFA3 SLC23A3 CCNG2 DSG4 DNAJC22 PPFIA3 HDAC7 SRSF8 EXOSC2 SPDYC CACFD1 HECTD1 IMPDH1 TUT1 GALNT7 IARS2 DNAJB11 MAU2 SBK2 TMEM202 UBTD1 FAM151B VPS52 ERICH4 LAMA4 PSAPL1 TNFRSF11B ATP8A2 RSAD1 RNF39 HID1 ZMAT4 CTTNBP2 CARM1 ZCRB1 ERC1 LRRC15 USP37 TRAPPC14 ACRV1 PCYOX1L PIGV HCST PSG4 PCDH18 PAICS CSE1L FGF12 POLR2I HYAL2 SLC52A1 PSCA RASSF5 GLA ASAP2 MED1 NCOA5 PDIA6 NTHL1 CDC42 GRAMD1B

Column: pone.0138726.s006.xlsx-random_modules-rand_83
Genes (75): RAX2 ATP6V1B2 PSMA7 SRP19 PRSS53 CYLC1 ITPR1 SEC23IP CAMK4 FAM107B CDK7 MSANTD3 RNF214 KRTAP20-2 NECAB2 USP13 POLI THEMIS2 WASHC2A PBX2 BTF3 CRELD2 COL8A1 ASCL2 ZFP42 CNTNAP1 POLR3G NDE1 RCOR3 CERCAM CST4 SACK1H SNX6 CRYGA HYKK SYNPO CDCP1 FCF1 LMNB1 RHOXF2B ZNF391 HBQ1 HSPB9 TULP1 TUG1 TUBE1 LILRB4 HPF1 SCAPER PTPRC DLX6 IFT122 RNF39 MORC3 ADAMTS20 A1BG GTF2H3 YBEY IAH1 ITGA7 BPIFB3 CXXC4 AGK SLC25A48 LIPG SFTPA1 ETF1 ZFHX4 U2SURP FRMD8 DCLRE1C PRKCA RFC1 KRTAP10-11 RPS6KB1

Column: pone.0138726.s006.xlsx-random_modules-rand_84
Genes (66): INSIG1 MAGEA3 ADORA2B C14orf39 NETO1 IL6 PLSCR2 UTP14A CLEC6A H1-10 GPANK1 ALDH1B1 SHF RTN4 ZNF567 DARS2 AARS1 SLC7A4 APC2 CLIP3 TSEN34 HSD3B1 MPRIP DGCR8 TREH COPS3 AKR1D1 VN1R3 TMC4 FGFBP2 TRIM50 LILRA4 OR2B3 CDKAL1 TTC38 OLFM2 IFT122 KATNAL2 CNP PURB OR14K1 GKN1 ASIC4 ABCD1 SUSD2 CASTOR2 APLP1 LY6G5C UNC13A ATP7B TNFSF13 SUPT7L CRISP1 MKI67 TRAF4 GZMA ZNF569 ZNF124 AIRE TAS2R10 GUK1 TET2 FRMD4A NEIL1 SLC9A4 SPANXB1

Column: pone.0138726.s006.xlsx-random_modules-rand_85
Genes (65): CFAP73 EIF3CL CRKL NKAIN2 STX8 NDUFB2 TUBB4A IDO1 KRTDAP MYL11 SENP7 IFNL3 CSMD1 MICAL2 CDCA4 GATA5 C1QB C4B ZNF583 SLC46A2 CAMK2N2 EXOC2 ERP29 OR2T3 CYP21A2 SRRM3 MROH2B HNMT F5 RPL3 PCYOX1 HS3ST3A1 RAD21 PABPC3 HJURP EIF1AY CRBN IGFBP5 KPRP SLC7A7 TBCE SYT1 NR5A1 CCNB3 POLR1C SLC6A1 SLC4A11 SEMA3F NPAS4 SEC61B HSBP1L1 ANKRD40CL GPR45 BRAP ACTA1 HSPG2 AMIGO1 ELOVL1 P4HA3 ODF1 SAC3D1 SCTR ACP1 DDRGK1 MTERF3

Column: pone.0138726.s006.xlsx-random_modules-rand_86
Genes (67): PHACTR3 NLRP2 ZNF688 TPM3 ASIC2 UBE2QL1 CC2D2B ZNF488 LENG1 MRPS33 NAP1L1 FKBP8 ULBP3 FAM110C NFKB2 TUBB4A PPP4R3B ANAPC1 SRM DRC8 LGR4 AGAP9 ANKZF1 SFSWAP AMOTL2 RFTN2 FN3KRP CEP55 NBPF1 CHCHD1 CDK9 AFDN HBG1 APOBR CDC45 DNAJA1 REPIN1 TRIM16 TKTL2 ZNF433 GMNN MFNG TMEM196 CXCL14 RBBP5 OR6M1 ZNF317 KHDC4 KRTAP5-8 YWHAG NAIF1 SOS2 SPATA18 PPP1R17 MYCBPAP UBTD2 REPS1 TMEM160 UGT2B11 KRTCAP3 TGM6 ANKRD52 TYW3 ZNF561 NMUR1 FZD2 PCDHB1

Column: pone.0138726.s006.xlsx-random_modules-rand_87
Genes (66): CYSRT1 LGR4 CDSN BLOC1S4 CCR7 ING3 OPRD1 SPATA25 LGMN VSTM2L SOX8 SCN2A SNF8 DBF4B RHPN2 YBX2 ZWILCH AGAP3 FAAP24 PPAN VCF1 ZMYND12 BRME1 NOTCH4 LPP TAS2R10 CCDC122 PTX4 RGS20 IFI27L2 ACOT6 SIRT5 SEZ6L CD80 TSSK1B KLHDC3 HLA-G ARF5 ZNF626 MSH5 MDH2 FAM90A9 NPR2 H2AJ FXYD6-FXYD2 PCBP2 DTD1 CFAP45 PAGE5 CD37 SLC43A3 CES3 OR2I1 AAGAB PLEKHO2 OR13D1 CENPI HOXD9 PPP2R1B GBP7 UBE3B IFT122 MARK3 AGTRAP DENND2B SCN11A

Column: pone.0138726.s006.xlsx-random_modules-rand_88
Genes (69): F9 PATJ ADK KL H2BC5 ARL15 CIMAP2 PDK1 GLRX5 RASGRP2 AIRIM FGFBP3 CCDC3 ZSCAN31 GDF15 TSEN34 DZIP3 STN1 RSRP1 INHBE LRIT1 CASKIN2 DDX6 UBE2H SIGLECL1 FXR2 CDK4 XRCC5 NPVF SLC39A9 RGS8 SBK2 TRIM49 PSG1 RSPRY1 HDAC6 RAB35 RNASE6 SLC49A4 IKZF5 H1-8 CA7 SSX2IP MAPK4 DNAJB1 POLA1 PLOD2 CHST14 ERN2 KHK EPHA5 PSME2 OR2J2 ZNF703 RPS6KC1 SPINT4 POU5F1 CCNL2 ACRV1 RECK ARAP1 ELAPOR2 SF3B2 WHR1 TRIM10 RFC5 GGT5 SMC6 PIK3R6

Column: pone.0138726.s006.xlsx-random_modules-rand_89
Genes (65): ZNF518A NOMO3 NFYB HMGB1 SURF4 RNASEK STK3 GPX4 LAPTM4A FBXW10B KRTAP4-3 CDC42EP5 COL14A1 GDAP1L1 WHR1 KLHL9 MYPOP RPS24 USP15 HBA2 FSHB ZC3H11B ODF2 BAG1 EVX2 ATR HLA-DQA1 ZBED4 ZC3H12B TRIM27 TNIP1 PRKG1 RYBP LACC1 GPR85 GNPDA2 KRTAP10-5 FAM162A GAL3ST3 SHC4 OR2J1 RFXAP STX1A ZNF622 SPAG17 DPH3 SAR1A NRG4 LRP1 HMOX1 OR12D1 SPMIP3 CORO2A PMP22 EVA1C SPRYD4 PEBP1 SPATA2L NUDT6 MPIG6B MCRS1 RNF152 FSTL3 GTF2H4 IMMP2L

Column: pone.0138726.s006.xlsx-random_modules-rand_90
Genes (63): EMILIN1 OR5B2 RASSF6 MPG CEP135 ITGB3BP GIGYF2 TLCD3A PNP NHSL1 MINAR2 RPRML HMX2 SPINT4 YWHAZ TEKT1 CETN1 KIAA0319 TYSND1 ALDH1A1 DNAH2 SDHC CEP162 TXLNA CHTF8 ENAH ATP6V1G2 PSORS1C1 PBX2 KRTAP6-1 GREM1 NUPR1 FAM181A LRRC23 DIP2A LILRA6 EFNA2 MRGPRX2 FGFR1OP2 SLC39A7 ZNF75D MED13L EIF1AY CSF2RB BHLHE40 UGT8 STARD13 LCE2D AP1S2 MAP4K4 GP6 NME1 RXFP2 KAT8 TM7SF2 RIOK2 ADO C6orf136 APBA1 FZD1 HACD1 TP53TG3C FAM90A8

Column: pone.0138726.s006.xlsx-random_modules-rand_91
Genes (64): GBX2 GCNT4 DCTN6 PNPLA4 PPP4R3C CIMAP1B ZNF648 CHRNA4 CLEC4G MTSS1 SEC24B SAXO2 RAC3 MESP1 OR51B5 MT1H LCE2B PDLIM1 OR7G2 NFKBIL1 NEK8 DDRGK1 RBM8A CRPPA LYPD6B MCM3 OR4L1 CLDN5 B3GALNT2 SUPT6H UBAP1L CHD1L TPPP3 TMEM240 NDUFAF6 NHLRC2 ATP5F1C LRRC14 PCNX3 HILPDA PIWIL3 KLHL21 TAS2R20 GTF3C1 FGL2 NEFH EDA FLYWCH1 CLDN12 CTNNA3 DCAF11 ITGB8 PNLIPRP2 FAF2 ARMC12 CARM1 RAB6B GPX1 PCDHGA12 CRP SLC30A6 HESX1 ROPN1B P3H1

Column: pone.0138726.s006.xlsx-random_modules-rand_92
Genes (70): ATG10 PROCA1 PHF5A SRARP TIGD1 RAB12 MMP2 FAU RAPGEF3 COL11A2 SNRPB2 EBF1 ANO6 DELE1 SRGAP3 AIDA ATM NHERF1 NLRP7 OR12D1 SMIM12 IL18BP SACK1H RPL30 DNAAF9 XKR3 PTK6 MAP3K14 LRRC42 KCNT2 TINCR BET1L C2orf15 SLC39A7 BCOR GOLT1B NKX2-2 FAM110C STX18 FXN TMEM41B MAGEE1 MYO19 HLA-DRB4 WEE1 SRP72 ANTKMT LCE1A SEC24B TCF20 PHF14 LGALS7 NOS3 GNL1 DUSP22 RECQL5 MRPL44 IFNA21 BLOC1S1 ACSL3 MSH5 HMGB1 SPATA6 NLRP6 PPAN-P2RY11 FTMT TRIM27 TRIM21 NCR3 PDGFC

Column: pone.0138726.s006.xlsx-random_modules-rand_93
Genes (66): STMN2 BLVRB LGALS9C NUP188 GLI3 CA9 FGF10 PRR35 PHF1 PID1 CYTIP PPIF OR5AN1 CCL18 TBKBP1 STRBP SLC7A3 TMEM129 RBP3 CNTN3 SNX32 ALKBH5 FZD9 PDIA2 TMEM229A SLC7A6 TFAM TRIM31 HACD4 OR1L4 ALOXE3 FRK EPS8L1 MFAP4 NID2 USP29 CASK PPP1R11 H2AB3 TESPA1 DNPEP AP3D1 H2AZ1 PLXDC2 FKBP7 GINM1 C11orf96 P2RY2 HES1 UFSP2 MRPL21 KLC3 DHFR2 SGSM3 TTPA CCHCR1 MYH14 ANKRD42 OR4F15 CCDC54 ITSN1 GPR17 GALNT16 CD300E TRIM10 KRT15

Column: pone.0138726.s006.xlsx-random_modules-rand_94
Genes (75): NPFFR2 NXPH1 DDHD1 HHIP GTF2A2 DENND6A CHST6 CSN2 ZNF394 MTMR8 TFF2 RPS18 KLHL15 ZNF770 SNX17 WHR1 PPP1R10 ANKUB1 PARP1 DEFB104A CATSPERQ SEMA4G TGDS ANKRD62 STAG2 SST BCL2A1 LRIT1 PGLYRP1 SLC16A5 ANGPTL6 PPP2R2C KDM4B APPL1 ARHGAP15 CNTN3 WEE1 DLK2 CBX2 TBC1D3C HSPA1B RINT1 MCTS1 ZNF548 CMA1 GGT1 TNFSF13B OR52M1 THRA KRABD4 TLR3 BICD2 CABP2 BAZ1A TBX4 POGLUT2 OR5B2 PROKR2 CLCN6 HMGA1 IFT74 OTUD4 PPP1R18 UBALD2 TSPAN31 NOX4 ZNF658 MLF2 BLTP3A SLC9A9 USP48 HMGN4 VPS13A SAE1 RNASET2

Column: pone.0138726.s006.xlsx-random_modules-rand_95
Genes (63): IRAG2 CRISP3 TTLL6 CERS3 LCE3B OST4 CHAC1 TRMT9B CCNYL1 RLN1 NLRP7 DAXX TSSC4 TAMALIN PGM2 MAGI3 SLN KAT2A GRIFIN PROP1 ZNF146 LSM4 TOB1 SEMA3B HLA-DMB SLC2A4 CTBS ARG1 RPS12 PCP2 EPS8 EME1 BTD PRDM2 LSR TOP1MT OR14J1 LPA TMEM192 CTIF AMER1 CD300LB MTPAP BLK FAM107B ZNF471 IGFL3 KRTAP16-1 HYAL2 CNTROB KLHL2 GNAQ GLUD1 PCLO RUSC2 ZNF582 SRGAP2C DLX5 SNRNP40 PM20D2 CYGB MPIG6B BMP5

Column: pone.0138726.s006.xlsx-random_modules-rand_96
Genes (65): ERAL1 TTYH3 SLC27A3 SOX10 TOMM34 OR5V1 UGT2B7 BBLN E2F7 ZNF229 RNF40 IFNL2 MFAP5 ZFP92 MIS18BP1 CHD4 CORT NARF DNAJC7 ETV3L LARGE1 GALNT13 INO80E EIF2D OR11G2 ZWILCH EBLN2 WDR46 UGGT2 LOC102724197 ASTN1 TMEM14A GABBR1 SH2D3A USP29 VENTX C12orf42 NR1D2 PKD1L3 OR6T1 PHOSPHO1 PLPP6 HFE TRIM51 STBD1 STRBP CCDC92 CCSER1 XAF1 INTS12 ATG101 SRCIN1 PBX3 ETFBKMT OR8G5 GNLY MED20 ATAT1 RASSF4 ATP6V1E1 BORCS7 HMOX1 SLC4A1AP CIMIP1 SLC38A5

Column: pone.0138726.s006.xlsx-random_modules-rand_97
Genes (67): SLC61A1 LMBRD2 KLK9 EGFL8 IDH3G NR4A1 LY6G6D PEG10 USP12 COL18A1 RNF31 DMRTA2 DDX49 CTSF SPANXN1 PRPF8 ABCB1 UBE3C FKBP1C SH3GL2 LSAMP GALNT13 PDE3A FBXO48 TMEM115 MTA2 SAMD14 NOP58 REM1 ACAT1 SAC3D1 TAS2R38 ATP5ME TMEM144 ZFP82 HSPA1L HIBCH ELMOD1 LIPC EPCAM GP2 CPNE7 HLA-F ABCD4 ZNF775 UNC5A SECTM1 ITIH3 NOS2 TOP2B WDR72 KRT24 SPINK8 HYOU1 MRPS14 DIP2A ART4 POLR3F QTGAL NPFFR1 GIMAP6 RBMY1A1 SELENON LYSMD3 BRD7 SLC25A32 SOD3

Column: pone.0138726.s006.xlsx-random_modules-rand_98
Genes (67): MDC1 MLXIPL ODR4 RAP2A TOP1 BACE1 SLC12A8 TBC1D2B MYBPC3 SHISA7 PUS1 NKIRAS2 MINAR1 ELK1 SSH3 H2AC18 DMXL1 NCEH1 LY6G5C ARHGEF25 VPS39 PABPC1L VPS54 STAMBPL1 TRIM27 STARD13 RASGEF1B ERVH48-1 H2BC12L EML5 NEUROD1 OR10AC1 TVP23A ALDH1A3 OBSL1 ZNF354B CFHR1 STRN4 ALPK2 RAB11FIP2 STIP1 ARHGAP23 HLA-DRA OR51S1 KCNA3 PCSK4 PNPLA1 SYT2 CAMK1G SUPT3H MYRF SNX33 HIP1 FRMD6 CD74 SAMD13 CHCHD2 CNR1 PACS1 ALPP PRKCA NOL3 SPANXD CEP112 SPOP OVOL2 SLC25A22

Column: pone.0138726.s006.xlsx-random_modules-rand_99
Genes (61): ALAS1 ITGB3BP ETFDH LYVE1 MGLL SYT6 ANXA6 BYSL PPIG CTSL KIR2DL2 CDCA5 IL22 TENM2 HELLS CYP17A1 ASH1L CPA6 AIFM1 HLA-DRA TSBP1 SIRAL2 TXNDC8 FAM90A26 LRRC32 MESD SCPEP1 SYT14 HERC3 HTR5A CTDP1 CAP1 SALL3 SNTB2 KRTAP5-8 STT3B MAS1L UBE2D4 BANF1 MC4R TH UBE4B AGFG1 GDF3 H3-7 OR6Q1 UQCRC1 MBP FXYD6-FXYD2 MGAT4A DENND2C SDF2L1 HNRNPF MYBPH EPHX2 NR1D1 ECT2 CACNA1C RREB1 RELA CETP

Column: pone.0138726.s006.xlsx-random_modules-rand_100
Genes (68): EQTN MBL2 MINDY2 FAM217B IL33 FBXL14 KCNRG PRAMEF2 BCL11A FOXG1 RAB37 ABHD5 DNAJC8 HDX SPON1 CGB7 TECPR1 DNM1 MUC21 CAGE1 TDRD12 C8orf74 CCDC167 MYOZ1 SMC1A HEBP1 TANC1 EYA2 OR2G2 ATP5MGL NFATC3 DDR1 NEUROG2 NBPF20 PHACTR3 KAT8 FANCI MLX HMGCS2 PALD1 ECD PPP2CB LRRC15 ACVRL1 ABI3 TRIM56 THY1 CWC25 ANGEL2 C20orf202 SKIC2 PDE4DIP ALYREF MAPKAPK5 TUFT1 ARHGDIB EML3 CLDN12 TBC1D4 ARHGAP45 LENG1 SYCP1 TJP2 SLC2A2 PITPNM2 P2RY1 ATXN2 MIER2

Column: pone.0138726.s006.xlsx-random_modules-rand_101
Genes (67): CLCN4 LAGE3 SLC9C1 MPV17L SFTPB NSMCE4A BCL11A DNAI2 KRTAP5-7 FOXO3B FAM227B SUCLG1 C17orf75 TMEM130 HLA-F CASP6 FOLR3 OR5V1 CALHM1 JKAMP CTSH ST6GALNAC4 YOD1 LCT TRA2B ARHGEF2 GOLGA2 TRNT1 NOX3 SLC25A53 SNU13 PKP3 OR2V1 NOSTRIN TEX36 PTK7 RAB3C ECE2 DEPP1 VIT RAP1A ZNF552 CANT1 RASSF3 FAM135A CNPY2 TMEM212 CTNNB1 FGF14 HES4 FREM2 SLF1 CDH9 DUOXA2 DDR1 DDX5 HNF4G TBCA MAST1 ADSS1 CA14 CAP2 MEPE NAIP PCNT PDIA3 HORMAD2

Column: pone.0138726.s006.xlsx-random_modules-rand_102
Genes (60): SLC25A27 SLC51B REPS2 EGFR SAMSN1 TPI1 TMEM131L RPS6KA1 CDC42BPB C6orf47 RAB11FIP1 TRAF7 CT47A2 SLFNL1 RBP5 C6orf15 USP8 TDRKH L3MBTL1 TSC22D2 COMMD2 TMF1 WDR31 KIFC1 SLC35C1 POLR1D PPP1R36 MRC2 CYP2W1 RPP21 RSPH4A GSTM1 TRIM14 MTIF2 TJAP1 TAF10 TRAPPC14 IRAG2 CFAP70 FMR1 REN MTA1 RTN4IP1 TRIP6 MAGEB6 TSHZ1 ARL14 TEX2 ACTL9 PGD NBPF11 ZBTB5 ABHD16A COXFA4 RGS4 FBXO6 TPRG1 NDRG4 DPH1 C5orf47

Column: pone.0138726.s006.xlsx-random_modules-rand_103
Genes (65): SNRPN PRSS8 TBK1 ADTRP RNF103 FBXO45 HDAC8 NKAPD1 PRR29 ANTXR2 F8A1 APEX1 KLRC1 C6orf15 DUSP15 OR52N2 LCORL KRT78 C6orf136 DPEP1 APOA5 H4C13 BTNL2 GPR87 HBZ C12orf57 KPRP ACP1 ANKRD13A ALDH16A1 ZNF839 CLDND2 GIMAP7 SOAT1 SLC28A1 CLIC2 HOXC8 ACLY PRR32 SERGEF MIXL1 KRTDAP UBAP2 ANKRD34C IER3IP1 TNFAIP1 GRHL1 DYSF C1GALT1C1 GRIK3 CCK NME7 ZNF441 CAMSAP2 PRKAG1 KIAA1958 RIMKLA SART1 RAB39B LTN1 ZNF512B OR4D2 MMP28 MSRB2 LRRC75A

Column: pone.0138726.s006.xlsx-random_modules-rand_104
Genes (67): SERAC1 DENND2C ANGPT4 ZFHX3 DAND5 PGAP4 LGI4 TBX10 SNX12 ASGR1 F2RL3 SLC12A5 SLC2A8 FUNDC1 LRRC70 GTF2H4 USP9X NFKBIL1 LINGO1 FKBP6 TMEM59 NMB PROM2 DIP2A POLDIP2 KIFBP TST OR5AC2 NSD1 XCL2 AHCYL1 ATP12A PALMD CTSV UAP1 ATP5F1A PKHD1L1 SBK2 NPB RIMKLA L2HGDH SERPINA3 RPP21 KCNAB3 RBMXL3 UBD HLA-DPA1 TRPM3 RCAN2 KRT222 GLIPR1L1 PAQR9 METTL23 TMEM169 SAMD4B TUSC2 CASP6 LITAF H2AP LSM2 OR5AK2 ABCD1 DNAJC24 MPST TEX29 TUBB SYT9

Column: pone.0138726.s006.xlsx-random_modules-rand_105
Genes (68): HEG1 H3C15 SIRT5 OCIAD2 DTNBP1 SPEG OR5A1 LILRA3 IRS1 P2RY11 ZNF420 SYNE4 BTBD7 RPS6KB2 TASOR RHEBL1 WDR74 CNBP PRPF31 ZFAND4 CDH19 NGDN INPP4B IGFBP5 PWWP3B GPX7 NDUFA5 TPM3 KRTAP9-2 HAAO ZNF326 HLA-DQB1 FBXO36 FAM162A PBOV1 SLC31A2 AKR1C4 MTA2 POU4F3 GPRIN2 OR12D3 TIA1 OSGIN1 MB PAX8 RASSF7 H3C14 BEST4 XYLT1 AKR1C3 RRP1B IFNA5 H3C11 FAM47C CYP21A2 LANCL2 CGB5 PFKFB1 MLYCD OR5AR1 OR5M11 SLC45A4 TMPRSS12 OR5W2 RBM25 PCNA NDUFA6 MB21D2

Column: pone.0138726.s006.xlsx-random_modules-rand_106
Genes (72): PDGFC LILRA3 USP18 ADRA2A IFTAP SLC9A4 MRPS12 BLOC1S6 LRTM1 NDUFB5 ESPL1 NGF PIN4 CCDC172 DTHD1 KIR3DL3 CACNA1A PHKB PLEKHO1 PBX1 INPP5E OR12D1 MED24 TAS2R14 OTUB2 MYEF2 IGFL3 UBL4B HSD17B14 QRICH1 TSGA13 HLA-C PIGA RIMS2 MRGPRX3 ZNF12 RRP7A MUTYH XYLB RAB3IP MAF1 PAPLN RERE GPR62 SEPTIN4 CCDC200 PPP1R7 BMAL2 MRPS2 GALNT9 NPAT PIP5K1B MUSK SMC3 RETREG2 TNNC1 TEX13B GTF2A2 H2AC7 SLF1 POU2F3 MYH14 LCE2A WIF1 RASSF5 TTBK2 SLC26A7 POLR1D TMEM202 PPARA ZFP41 RADIL

Column: pone.0138726.s006.xlsx-random_modules-rand_107
Genes (58): CC2D1B ATAT1 JUND GADD45GIP1 MSH5 HSD11B1 PACRG UBE2NL TMEM243 DRICH1 SWAP70 RIMKLA H4C3 METTL17 KRT71 TNR CHRM2 PSG9 AP3S2 OR2I1 TMEM59L LCMT2 RPE65 SLC15A1 ZSWIM3 BRD2 CHSY3 HTATSF1 TMEM233 ABHD16A GRIK5 PLEC SCP2 POC1B KIAA0319L ID3 OR8G1 NPAS3 THYN1 SARDH KRT3 PRDM10 FAM124B KCNS1 PAQR9 SCNN1B CSF2RA ADA2 PARVA SPIB CENPF KRTAP9-8 RAP1B TMX1 AGPAT1 MMP7 NAE1 ING1

Column: pone.0138726.s006.xlsx-random_modules-rand_108
Genes (70): PLEKHB1 OR10G4 FAM25G KCNK1 SNORC EIF4G3 TMEM255A RPS25 KIF21B RC3H1 SMARCA1 HLA-DRA BCL7B MROH7 EPB41L4B OR2AT4 TLL2 YOD1 TMEM126B RIGI RPL19 FITM1 INTS11 HOXA2 TGM3 FOLH1 TGIF2LY PIP5K1A HJV ATG5 DEFB118 CENPS-CORT CTDSP2 EXOSC10 PEX14 SAMD3 CATSPERT SLC7A14 ACVRL1 GPRIN2 HSFY2 UQCRQ DIS3L MIS12 RELB RGS18 ORMDL1 CRYL1 TMEM266 PCSK6 HLA-G GTF2H1 CAPZB OR12D1 URGCP CTLA4 RNASE12 ZNF500 DHRS4 AGO3 SUFU CD81 KSR2 SLC2A5 DPH6 SHISAL2A DNTTIP2 CDK15 CNIH3 TJAP1

Column: pone.0138726.s006.xlsx-random_modules-rand_109
Genes (58): OR5T3 RIPPLY1 BOLA3 PPTC7 EPHB1 TMX4 HRCT1 HOXC10 NLGN2 ACOT1 CTDP1 AREG SUCLG1 ATP5ME CIMAP2 HCN3 CCL25 IGF2BP3 OR4F6 SLC30A4 NOL10 H2BC18 SUSD5 ST6GALNAC5 KLHL20 TEAD1 VWC2 TSHZ1 HINT1 ARPC5L IL9R GAPDHS YBX1 DIP2A PHOSPHO1 MRPL47 SUMO1 R3HDM4 EXOSC4 MUC20 LRRC43 DOCK6 HES7 MICAL3 PSD ZNF326 SLC44A2 PDZD9 GALNT17 RASSF3 BECN1 IDO2 HMGN1 FAM13B RMDN2 ST8SIA2 SCPEP1 TNRC6A

Column: pone.0138726.s006.xlsx-random_modules-rand_110
Genes (68): PHF20 SNCB RAX2 CYP2C8 APOM ULK3 ZFHX3 C11orf71 ZNF786 DLC1 MBOAT4 GPR161 S100A13 CT47A10 CXADR ETHE1 EVA1A PIAS3 PA2G4 AKT1S1 SYT1 ADCY6 XPO4 CATSPERD RNF128 DDX39B FAM229B LIMK2 MTMR6 BAX SGCB IL5 OR2H1 APLP1 RPS19BP1 TMEM60 TAP2 USP19 KCND2 LYZL4 FBH1 ARHGEF38 ANKRD62 MT1H NPY2R RBPJL HOXA9 SAPCD1 UQCR10 CEBPE KCNMB1 SH3BGR SCX GZMM DDO RNPC3 PPP1R13L BTG4 MAGED4B CCL27 ISM1 PAH GLRX5 C6orf15 DEFB107A SSR1 OR2J3 VEGFB

Column: pone.0138726.s006.xlsx-random_modules-rand_111
Genes (60): XAB2 PLAU PTPRN NELL2 LY6G6C ALKBH6 PPP1R3B FMR1 SOD3 LUC7L CCNY KCNJ13 SF3A2 MSC CD1D EDN3 NOXO1 HUNK PCDHGA10 UBE2G1 ABI3BP IDH3G UNC45B ZFYVE26 S100A2 PKIG OR13F1 TUBA1A RABEPK IL38 SLC6A11 LCN8 ZNRF1 GGTA1 ANKRD9 CHRNA3 MMGT1 FARP1 TAS2R42 SAT2 LY6G6D RIPOR3 PEX7 HMHB1 RUBCNL RYR2 RPL19 LCK IL34 SLBP SCARF2 BAG6 GTF3C4 FNBP1 TRIM31 ZNF266 RASSF5 MAP2K5 OR51B4 CLINT1

Column: pone.0138726.s006.xlsx-random_modules-rand_112
Genes (71): TBC1D17 AQP5 GPANK1 UBR7 AK2 ZCCHC10 BBS7 RASSF7 MCUB OCLN BBIP1 LMTK3 LILRB5 FOXJ1 SCGB1D2 MEIOC DEDD LTN1 TSPAN32 GALNT4 MKRN2 HEXIM2 PDE4DIP TEX28 SLC2A2 ZNF776 RETSAT ICE2 STAM2 CXCL16 EML3 NXF2B KMT2A FOXI1 LMTK1 ACSM2A TAF11 KIDINS220 HORMAD1 LTK ZNF772 SLC35E1 ARAP3 OR2T6 CLDN15 KIR2DL1 NHERF4 BCL7B PLCH1 ZSCAN23 PFDN2 HOXB7 PHF13 MEAF6 UBE2E1 SLC5A5 OR12D3 SSMEM1 EGR2 RPS18 SFXN5 FAM135B PIM1 SLC27A5 ZFPM1 ENPP3 ZNF492 WASF1 TRIB1 ALK C6orf141

Column: pone.0138726.s006.xlsx-random_modules-rand_113
Genes (72): TFPT CEP83 NAT9 KCND1 RSBN1 OMD VEGFD EPS8L1 PRPF19 ZIK1 SLC25A23 RAB5A ABR BUB3 AKR1D1 CERT1 SIGLEC10 DCLRE1C GSTA2 HAND1 AGPAT3 EZR CUZD1 BBOX1 CACUL1 PSG3 RBM11 ARL5A MTLN CDC42EP4 FAM20A H3C4 SNX5 GIMAP6 POLDIP2 UQCRC1 ARPC2 TBX19 SLC35G5 RPUSD1 RPL39L CATSPER1 LRRC20 IMPA2 SEC24C SYNE1 TMEM164 HLA-F TUFM GDF3 SINHCAF NOX3 ADORA2A RPE ZNF829 NRCAM PIN4 MIIP KRTAP4-2 TIMM9 PTCHD3 SYNPO2L ATOSB IFT74 MIEF2 GATA2 FCMR PAQR8 ZNF883 MMADHC TWIST1 C5orf58

Column: pone.0138726.s006.xlsx-random_modules-rand_114
Genes (63): MTREX SACK1C HTR1E SMARCA5 CDAN1 SLC30A6 LIN28B PDK2 CLCN6 LRRC70 ABCG5 SLC12A7 BBS12 CLIP2 MAB21L4 ZNF860 ANKRD36B SH2D1B VEPH1 MTX2 NAT16 IL2 KDM5B TRMT1 CGB8 LMTK3 MAPK6 CCL5 NCK2 RELL1 RAPGEF2 BOC RAB5IF PABPC1L2B DOCK6 MBTPS1 CNEP1R1 FABP7 TRIM31 ZHX2 DOC2B RNF38 JSRP1 ART3 INTS6 OR8U1 CMIP MGAT4C BAIAP2 TEAD3 MROH6 POGLUT2 CNTN6 SYPL1 ZBTB2 TBC1D16 PBX2 TNFRSF13B CPM DNAJC30 CEP76 MRPS26 PABPC4L

Column: pone.0138726.s006.xlsx-random_modules-rand_115
Genes (59): HLA-DPA1 PABPC3 EFHB UBD TRIM51 GLYR1 FLT4 GPX3 DDR1 ZNF222 CHRNA10 CLCN2 FOXD2 KCNJ13 SMIM3 OR7G2 GRIPAP1 DNAJC18 ABCC9 SESN3 EGF MIA2 CASP8 FMN2 REEP4 CDK11B PM20D2 CCNA2 RBMY1A1 FBXO10 GNRHR CDC27 EAPP LRRN4 OLFML3 MINDY3 TAP1 PPP1R12C ODAD1 CDK5RAP2 ZNF311 PHLPP1 SHC2 CENPQ WDR49 TMEM120B NXPE2 RPRD2 PRPF31 ENPP4 LRRC8A SRFBP1 IL1RN MMP17 MAVS BSN LYNX1 CCL3L1 SCAND3

Column: pone.0138726.s006.xlsx-random_modules-rand_116
Genes (66): ETV2 UQCC3 IFT54 SUN3 ABCB10 ATF3 GPANK1 WASHC2C SPANXA1 TAL2 SLC13A3 FASTKD4 ESRP2 SEC61A2 FAM193B BRI3 TAS2R42 CREBL2 GTF2H4 ARSL CELF2 TRIM31 NCAPG OR4K17 YEATS4 SLC16A7 NME4 CBX8 NCAPH OR2M3 IFNA2 MCF2L2 ZMYND10 HESX1 SNED1 STX11 KCNJ15 ZFHX2 LRRFIP1 CRYGN TMEM126A SQOR GTF2A1L TUBB DEK CTXN2 NECAB1 FAM229B SLC17A6 GPHRB HRH2 GPR155 CCN6 HSPB1 GJD3 F8A2 ZGPAT VRK2 SDK1 LIPM STXBP5 XAGE1A CENPC CTRL CAVIN3 FREY1

Column: pone.0138726.s006.xlsx-random_modules-rand_117
Genes (72): AREG PVR GRN RAD54B LAMP3 FBXL17 ALKAL1 RPS19BP1 SNRPE XAGE1B DDX54 CER1 LST1 IL15RA ZC3H12C DEFB118 FAM221B HDAC10 ERP27 SYNE1 RTL8B PSG7 TUBB FKBP14 MAGEB6B ACER2 NUDT2 AARS1 CD300LD SPN MCCD1 C2orf80 H1-0 TCF7L2 HAUS4 HES4 KLF6 NELFB KRTAP5-2 RAP1A GP1BA CCDC28A EIF2S1 FPR1 FRZB DCAF8L2 PPP2R2C GEMIN5 ZNF34 KCNJ8 SIMC1 KIR3DL2 FCSK OR4K15 NBAS FEZF2 KCP NCAPG SMAD4 SYBU METRNL TLR6 CASQ2 SLC39A1 MMAA OR13C4 C17orf100 TCF21 CRTAC1 ALG12 TRMT9B CYLD

Column: pone.0138726.s006.xlsx-random_modules-rand_118
Genes (60): ANKRD52 FAM111B SMARCE1 GAL3ST3 ARMH1 MEAK7 CD99L2 CHTOP IL33R PCDHAC2 SEH1L WEE2 HECA CUX1 VTCN1 AMIGO2 CDK8 NRBP1 TXLNG MCCD1 B3GNT2 BCL2L11 GOPC GIPC3 RLN1 GPR19 SLC51B C3orf62 VMA22 XRCC5 TMEM187 RNMT EIF4G2 VWA5A TMEM200B APBA3 PXN S100A12 PDCD7 OR52M1 TADA2A NOSIP SMO CFAP47 OSTF1 GYPA ENPP3 CCDC134 OGDHL TCEAL9 SLC9C2 CHRNA3 SAP130 ZNF750 HGH1 NKTR ADCK5 PRSS16 WARS1 METTL25B

Column: pone.0138726.s006.xlsx-random_modules-rand_119
Genes (65): ZC3H18 TOX3 FAM161B KYNU RALGAPA1 CDC37 ZNF518A BTBD2 CHRNA4 OR4E2 DTX2 NIF3L1 GHDC CNKSR1 SLC6A1 LYPD4 HPCAL1 PRM2 SERPINA12 SCRN3 SRRM3 HLA-DQB1 MAS1L PEX39 WARS1 SMC3 MYOM3 SLC35B2 PET100 POPDC3 KLF13 HOOK3 B4GALT2 S100A14 ZNF701 OGG1 LRCH4 EXTL1 DNAJC28 ADPRS CELF2 SYNGR3 MC3R RAD21L1 ENPP1 FER1L6 F8 BRPF1 EEF2K FAN1 TNRC18 ENPP7 SPRYD4 CNPY3 HMGA1 PARP9 NPLOC4 OR10C1 DPM2 SLC4A3 ST6GAL1 SLC52A2 GPR61 PSME3 GK5

Column: pone.0138726.s006.xlsx-random_modules-rand_120
Genes (73): DXO CD59 CT45A3 SULT1C4 LILRB4 HDAC6 GATA3 BIN2 TUG1 EPC1 ZWINT MEPCE ZNF839 EIF4G1 RTL10 KLHL12 SHISAL2A BRAF ATP11A FADS1 PLAU DAPK1 PPP1R21 PROSER3 SPOCK2 ZNF747 AP4E1 NT5E FAM3B MARCKSL1 MROH1 C11orf21 EIF3I OR4C16 PCDH18 CELA1 HIVEP3 DIPK1B DDX39B SMARCD1 PSMD1 CHRFAM7A NF1 SKP2 ABCB8 KLK4 TFPI2 SLITRK2 SPANXB1 ZNF74 STAM RFT1 BTBD7 GDF10 ZNF24 NOP14 PTPRR BLZF1 PCDH11Y MDC1 DDAH1 TTR TOMM40L TFIP11 XPNPEP1 COG3 THAP9 C2 CA12 CYP4F8 PFKFB4 SMIM43 SMCO1

Column: pone.0138726.s006.xlsx-random_modules-rand_121
Genes (63): IER2 SLC25A20 APOL2 RBFOX3 PPM1G MORC3 RIN3 UBE2D3 AHSA1 UMODL1 TCF19 INAVA RAE1 ZNF551 CELF2 ZNF676 NEK6 ITLN2 MKI67 MIGA2 IARS1 TAP2 PADI6 ARHGEF28 UBALD1 METRN RPS17 RAD54L RLIM OR2G6 METTL27 LHFPL2 BCL7A LRRC26 TNFRSF17 ST6GALNAC6 FAM20B ZP4 SSU72L6 CHP1 TMEM63C SCGB1D4 FAM53B CSRNP2 ZNF804B ADGRG2 HGSNAT GYS1 HAPLN3 R3HDM2 CCL24 PTGFRN TMEM229A RGS3 MMAB TMC4 SNRPD3 COX14 SH2D1A NLRP2 PLXNC1 C22orf23 ALG9

Column: pone.0138726.s006.xlsx-random_modules-rand_122
Genes (62): CATSPER2 ADGRD2 CDK4 PEX12 SKIC2 RPS6KA5 ACER3 RAB9B TFB1M DNAJB9 RCAN1 TFE3 TCTN3 DDHD2 CCND2 KRTAP19-2 RAD50 FCF1 CCHCR1 GATA5 PEX5 IP6K3 ADAM18 ZBTB22 SDS C3orf70 KRTAP9-3 FBXO9 HACL2 SCGB1C1 CNN2 HMGN3 CBFA2T2 OTUD4 ICE1 LDHC PLEKHN1 KIF23 PODNL1 SYNE1 TACSTD2 FJX1 FAM111A ZNHIT6 SCN10A EPS8L1 OR2H2 THBD SSR4 GATA6 PIERCE1 FMNL3 TTC5 PARP6 NOL8 SUDS3 ACSBG1 EYA1 PRSS37 KIF11 DXO SLC34A3

Column: pone.0138726.s006.xlsx-random_modules-rand_123
Genes (75): KIF5A RDH14 FATE1 FANCM LTB SPANXA1 TMEM245 NPHS1 MSH5 CCNL1 TUBB3 OPLAH CMKLR1 ELFN2 CC2D1B NME4 ATP6V0D2 GAGE2D GPR156 LIFR TMEM270 ASTN1 YWHAE MAPKAPK2 POC1A NGF DACH2 CISD3 TG PEX26 FAM25G ARHGEF26 MYLK4 FOXA1 PKP3 ZNF469 MRPS14 KRTAP24-1 CAPN10 TMEM17 MSH4 ZNF19 DACH1 YPEL5 FAM25C CT47A2 BPIFC FCAR CNTN5 HKDC1 TIMM23B ARHGAP21 SRCIN1 PEDS1-UBE2V1 H3C10 RAP1B LRP3 HLA-DMB MRPL55 AZI2 RAD51B TARM1 PLXNB1 SLX4 MUC22 SLCO1A2 PHLDB2 NUDT4 CHMP3 PLCH2 ATM SCGB3A2 HLA-DRB1 ATF6 PPIC

Column: pone.0138726.s006.xlsx-random_modules-rand_124
Genes (59): TAS2R5 MAOA TMEM164 AMY1B TARS3 UTP14A R3HDM4 POU5F1 TJP1 PLA2G4E SLC6A15 P2RY13 PFKFB3 KAZALD1 ZNF544 AGFG1 ZFYVE27 OR4N4 ZNF750 OTULINL PET100 STC1 GRM3 CSNK1E FZD3 KCNG2 NR2F6 TMX4 USP24 PTPRM RNF224 VAPB SNX17 SHBG TAS2R20 RCCD1 NRROS LRRC37B FAM47A ZKSCAN4 ZNF705G DLG3 WDR83OS ZNF257 NFAM1 TAS2R60 TRIM74 B4GALT1 SACM1L DTD2 MAGEE2 RHEB CLEC4F CHD3 ARHGEF39 OR5B3 NUDT12 TM4SF18 UBE2QL1

Column: pone.0138726.s006.xlsx-random_modules-rand_125
Genes (68): SCLT1 PSME3 ABCC9 ERCC6L2 SLC39A6 RAPSN BRD9 TM2D2 YIPF1 ZNF488 ZC4H2 SPATA3 GOLT1A LRP8 SUSD6 ATG16L2 NPM3 PDGFRB RDH13 BAG6 CDY2A ZNF398 TAS2R19 HYAL1 MANEA ITGA6 SPSB2 NYNRIN CARD11 SUDS3 SLC3A1 MDC1 GREM2 DMPK NOTCH4 GABRD MOSMO ROPN1 TENT5A DPY30 PTPDC1 FNDC10 ZNF296 PEMT HLA-G COL21A1 ST3GAL5 MMP1 C9orf43 OR52N5 SULT1A1 NCR1 C19orf67 RNF148 TDRD5 PMP2 NDUFA1 MAP3K10 PEX11G INSC ETV1 EDC4 GID8 PPARA STON1 NECAP1 ZBTB38 FLT4

Column: pone.0138726.s006.xlsx-random_modules-rand_126
Genes (69): HNRNPA1L2 SLC35E1 SRPK1 SLC44A4 LRRC4C LST1 ZNF763 FTSJ3 PRRC2A PGK1 FCRLB RHOT2 RNF113A SLC35E3 TPMT PTGES3L FLRT1 C7orf57 IPO13 KRT37 NFKBIL1 UNC80 SLC25A24 KNG1 YIPF1 OXNAD1 ATAD1 ETV5 GTPBP10 COCH AOX1 LTA LMBRD2 POLR1A ITGB3BP OTOF PCDHGA6 EXOSC4 MORC4 DAXX OR2B3 CASS4 CLP1 MAGEB16 GTF3C6 UQCRC1 KTN1 IL3RA PAIP2B HNF1B UROC1 YARS1 FAM107A MZT2A VWC2 CIAO3 DPT SLC4A5 MCCD1 DCAF16 ZBTB42 CMC4 TRIM39 SNX7 LRIG3 OPRL1 LILRA3 AK7 RPL7

Column: pone.0138726.s006.xlsx-random_modules-rand_127
Genes (66): SLC46A3 PPP2CA VSIG8 TINCR PHF11 SYT2 KCNK17 LRRC17 WNT9A SERPINA3 SLC39A4 FREM2 SPANXB1 TRIM2 VN1R1 CHP2 NBPF11 GABRR2 VDAC3 CELA2A USH1C ZNF419 SLC6A12 OLFM1 CHORDC1 FAM120C ATP10B MSH5 MZT1 SMIM43 CDHR2 RUNDC3A USP17L7 VPS26B CCR8 H4C11 CHRNB3 ST6GAL1 RNF222 LY6D RNF152 GPRC5B ATXN3L PABPN1L ODAD4 MICAL1 UBASH3A TMC8 GNAT1 HOXB9 S1PR1 TEX28 FGB CDKL4 PIWIL2 GMFG DAGLA OR14J1 MARS2 PTGES3 CD3G NDUFB8 LY6G5C MALT1 TFB1M B3GALT4

Column: pone.0138726.s006.xlsx-random_modules-rand_128
Genes (74): TMC6 MERTK TAAR9 SLC9C1 FRMD5 ARHGAP31 MCM7 DENND2B ISL2 ZKSCAN5 FLG2 TMEM210 ERVH48-1 ZKSCAN2 OR4F16 FSTL3 DEFB119 CRIP3 TMEM161B ARMH4 OR2B3 BRD4 PIM2 TAF1L LPGAT1 PCDHGA7 LMNTD1 CCL27 ANKRD60 NOMO3 AKAP3 NCOA2 LAMP5 ZNF41 IFNA4 ALOXE3 SIX1 CRLF2 TCHH PCDHGA1 RALGAPA2 CASP2 ALX3 SPATC1L GIMAP6 ARL4C PCDHB11 RFC1 ALKBH5 HOXD1 ATP2C2 SOCS3 MRPS5 MYLK2 GPHRB NOS2 ZNF391 ANKRD44 THRSP POP7 ACOT13 MRPL17 GLE1 EML2 GSTA1 DLGAP2 SLC16A3 PTDSS2 ZMYND12 EVI5 RECQL5 UBQLNL OCEL1 JPH3

Column: pone.0138726.s006.xlsx-random_modules-rand_129
Genes (62): GPR146 DISP3 PPP1R14C ANKAR POM121 NYX PACSIN3 INSM2 RNF113B NKX2-5 GRM7 TRIM26 UVSSA RASSF1 KCNK2 C1QTNF7 DOK2 PLRG1 HENMT1 USP32 ATPAF1 PFKFB1 ERVK3-1 CAPN2 FOXP1 GCSAML GJA3 MTA2 IZUMO3 TDRD3 SIRT7 PPP1R2B PRSS58 EVA1C RSPH14 SCRT1 SLIRP CD86 POLE2 CLDN11 SH3TC1 CARF SPEM2 QRFP ZCCHC4 ADSL SULT1C2 VSIG2 HLA-B HDAC1 PKN1 BCAS3 ZHX2 ZNF256 OR2A12 GABPA PBX1 MORF4L1 NRN1L AGAP2 ATP2B3 ARL4D

Column: pone.0138726.s006.xlsx-random_modules-rand_130
Genes (56): PPP1R15A PARG TRDN EDA2R KRT39 MRPL4 CALM2 DRC5 HIGD2A STK38L NTAQ1 POU5F1 HMSD SNX18 C20orf141 GRAMD4 B3GALT1 TTLL9 CALM1 MRPS24 USP17L2 ZSWIM9 DNAJB14 AFMID ZNF143 HS3ST3B1 ZNF296 MTMR6 ZNF729 PFN2 RUMY4 PIWIL1 SOWAHC RBM17 FAM171A2 TUBA1B EFHC2 DDX19B AKNA TBC1D15 C6orf89 GOLGA2 TAP2 NOXRED1 OR10H1 MTCP1 SLC66A3 TAPBP GTF2H4 EDNRB CCDC13 PIGO NAIP LCE1B LRCOL1 ACBD7

Column: pone.0138726.s006.xlsx-random_modules-rand_131
Genes (62): MRGPRX3 AFF1 ATP6V0B CCDC149 CAMK2A NRM ZNF124 CFB FBXO36 CNP ADGRL2 H2BW2 GALNT6 OR52A1 PRAMEF10 RHEB HCFC1R1 NAIF1 PUSL1 LOC102724971 DHRS2 WRAP53 HSFX1 IZUMO4 PEG10 NOPCHAP1 DLEC1 HELZ SLC22A5 PRSS37 PSAT1 GATA1 DIPK2A AHCYL2 SLC26A8 LILRA5 DLGAP2 CASP7 CNIH1 SSU72L5 KCNK15 WDR12 PRPF39 NOM1 CAPN10 MT1X NDST4 C1QTNF12 SRM NPR3 EPHB1 CEACAM16 GABRA2 CLEC5A CUX2 FAM89A GPR75 MUCL3 RNF2 ZNF841 CNTLN SRRM2

Column: pone.0138726.s006.xlsx-random_modules-rand_132
Genes (64): PRR3 RIMS1 KCNH6 CA6 MOCS1 MC3R PSMB7 TCF19 KRTCAP3 GPR65 PKD2L2 BLZF1 LCA5 TOE1 TMEM212 SOCS1 PGAM5 PAGE2 NOMO3 GIMD1 CDC25B OR4K2 EHMT2 FCHSD1 DOCK5 TACSTD2 CCDC137 DYNC1I2 DCC BCAS3 POU5F1 HNRNPL BCKDK DUSP10 STRN ACOT13 SORD OR56B1 ZNF311 KCNMA1 USP31 ADH5 ST8SIA1 RFT1 GPRC5B CSNK2A1 CFAP95 LRRC73 TMCO1 GBP7 MNDA CATSPERE HLA-C CMPK1 SERPINB4 TAAR2 SPOCD1 LAX1 ZNF212 TEX9 CLIC1 SLC16A10 COPS2 CPTP

Column: pone.0138726.s006.xlsx-random_modules-rand_133
Genes (68): PSAPL1 LYST NFE2 ABRAXAS2 ARMCX1 ZNF556 CHCHD6 CD200R1 TPRX2 ARL2BP ABCF3 KRT39 CENPQ S100PBP SLC51B TRPT1 AGR3 UCP1 BLVRA RAG1 SDCBP2 USP18 DUX4 NDUFA3 NELL1 FGF3 CIP2A CNTF FKRP PRR32 ZNF518A C1QTNF9 BMPR2 MUC13 TENT4B NUDC DLGAP3 EPHX4 SPATA31F1 GMCL2 PRP4K NLRC4 NUTM2D PRKAR1A C1orf105 LRFN4 FRZB SFTA2 HADHA E2F4 SERINC2 IFIT5 UGT1A1 KDM4C TIGD7 SUCLA2 MYL4 ACRV1 OR10X1 HSPA13 NTN4 TADA2B IL17B ASL THOC7 ZCCHC10 THNSL1 TES

Column: pone.0138726.s006.xlsx-random_modules-rand_134
Genes (67): FLOT1 LINGO1 OMP LCE3C GOLM2 SDC3 TBCA NHSL3 ELP2 CCSAP DUX4 IRAG1 PTN MAGEC3 CD80 MOG CHST13 TEX261 NTSR2 SAA2-SAA4 KCNF1 PEX39 APOL6 SP1 ADGRG6 CNMD AGFG2 PNLIPRP1 PITHD1 DNAJB7 DOK1 NXPE1 HECW2 CFAP298 RAD9A COPS6 HNRNPU IRAK4 VIP INSL6 CCR1 GOSR2 DEFA5 SNAP91 ZMAT3 KDM5A FRG2B OR5V1 MPHOSPH8 OSCAR TGDS ZNF729 PCCB HBM POLR1C CTAG2 GPR82 ZFP57 FBXO36 LRRC7 MRGBP NGEF SPANXA1 RBMY1J NSUN6 MTMR14 PTPN11

Column: pone.0138726.s006.xlsx-random_modules-rand_135
Genes (66): S100A12 TMEM196 AFF3 UGT2A1 RHOJ KRTAP12-2 GADD45G FSAF1 HRG DDAH2 OR2M5 SAMSN1 USP10 AKR1D1 ITPR3 MFAP4 C4A TGFB1I1 CTNS CA11 SLC71A2 FABP12 NRIP2 HLA-DRB3 KCNMB4 PDIA2 OR56A3 C20orf96 FAM217A LTC4S MRPS17 PTPRJ APOA1 PEG3 PLK3 CCDC66 NKAIN3 NRL NIPA2 NCOA2 UGT1A4 METTL21A TRPM5 FXYD4 TAF10 TSSK4 TAFA2 MFNG GPR82 IDUA HLA-G OR8B4 MTCL1 ETV1 RANGRF ATP8B2 SRR TMBIM6 ATP6V0A4 CDH2 TNK1 NLRP7 FAM174C DIO2 FCGR2A UPF3B
